Paper: PMC10637345
Gene lists read by software from the paper's tables and supplementary files (Rummagene). Names were converted to human gene symbols, whatever the organism studied; row order is not kept.

Column: oncoscience-10-590-s002.xlsx-filtered_productive-Unnamed_17; oncoscience-10-590-s002.xlsx-physicochem-Receptor
Genes (7): IGH, TRD, TRG, IGL, TRB, TRA, IGK
